Paper: PMC4853310
Gene lists read by software from the paper's tables and supplementary files (Rummagene). Names were converted to human gene symbols, whatever the organism studied; row order is not kept.

Column: ECE3-6-3684.nxml--Gene
Caption: between mitochondrial proteins in H. minckleyi and H. cyanoguttatus was substantial (Table 2). The 1**3**  Divergence between H. minckleyi and H. cyanoguttatus in the 13 protein‐coding genes of the mitochondrial genome is described in their linked order in the cichlid mitogenomeND1ND2COX1COX2ATP8ATP6COX3ND3ND4LND4ND5ND6CYTBAll mtDNA proteins
Genes (13): MT-ATP6, MT-ATP8, MT-CO1, MT-CO2, MT-CO3, MT-CYB, MT-ND1, MT-ND2, MT-ND3, MT-ND4, MT-ND4L, MT-ND5, MT-ND6
